Paper: PMC4449680
Source: Rummagene, which extracts columns of genes from supplementary tables. Genes are given as human symbols even where the study used another organism, and not in the table's order.

Column: jcm-03-00440.nxml--Gene_Symbol
Caption: blood was used, showed that many mRNA species were expressed differently in PE patients. **Table 1**  mRNA species dosed in maternal plasma or whole blood variably distributed in preclampsia (PE) patientsCATCRHFarina, A. [28]Freeman, D. J. [29]Galbiati, S. [30]Paiva, P. [33]Purwosunu, Y. [36]ERVWE1GCM1GPxHO-1HO-2hPLInhibin AKiSS1PAI-1Purwosunu, Y. [37]PAPP-AKodama, M. [38]PLAC1Fujito, N. [39]PLAC3PLAC4PP13PSG1SELPPTX3SODt(PA)TPBGVEGF
Genes (17): CAT, CRH, ERVW-1, GCM1, HMOX1, HMOX2, LGALS13, PAPPA, PAPPA2, PLAC1, PSG1, PTX3, SELP, SERPINE1, SOD1, TPBG, VEGFA
